Source: Rummagene, which extracts columns of genes from supplementary tables. Genes are given as human symbols even where the study used another organism, and not in the table's order.

Genes (5): GAPDH, HPRT1, SDHA, YWHAZ, ACTB
Column: 12917_2014_246_MOESM1_ESM.docx-0-Gene_Symbol

Paper: PMC4194403
